Paper: PMC6591213
Source: Rummagene, which extracts columns of genes from supplementary tables. Genes are given as human symbols even where the study used another organism, and not in the table's order.

Column: 41598_2019_Article_45674.nxml--Defect
Caption: A summary of significant differences in mRNA RT-PCR analysis is shown in Table **4**  Gene and BDNF protein expression in peripheral bloodRQCACNA2D2FMR1IRAK1LIN28AMECP2 E1MECP2 E2PTENTHBS1THBS3ng/mL
Genes (5): ASL, ASS1, BCKDK, OTC, SLC25A15
